Paper: PMC10748678
Gene lists read by software from the paper's tables and supplementary files (Rummagene). Names were converted to human gene symbols, whatever the organism studied; row order is not kept.

Column: sj-docx-1-tej-10.1177_20417314231219813.docx-5-
Caption: sj-docx-1-tej-10.1177_20417314231219813 – Supplemental material for Rat liver extracellular matrix and perfusion bioreactor culture promote human amnion epithelial cell differentiation towards hepatocyte-like cells  Click here for additional data file
Genes (5): ALB, CYP1A1, AFP, CYP1A2, CYP3A7
